Paper: PMC1257453
Source: Rummagene, which extracts columns of genes from supplementary tables. Genes are given as human symbols even where the study used another organism, and not in the table's order.

Column: ar1818.nxml--Receptor
Caption: and humans include: the expression of TLR3 by murine but not human macrophages (Table **2**)  Toll-like receptor expression on human and mouse immune cell subsetsTLR1TLR2TLR3TLR4TLR5TLR6TLR7TLR8TLR9
Genes (9): TLR1 TLR7 TLR4 TLR3 TLR6 TLR5 TLR9 TLR8 TLR2
